Source: Rummagene, which extracts columns of genes from supplementary tables. Genes are given as human symbols even where the study used another organism, and not in the table's order.

Genes (9): INSR, TOX2, DENND1A, THADA, HMGA2, YAP1, FSHR, LHCGR, AOPEP
Column: v1.xml-Table_1-Closest_Gene

Paper: PMC4066994
